Paper: PMC6128165
Source: Rummagene, which extracts columns of genes from supplementary tables. Genes are given as human symbols even where the study used another organism, and not in the table's order.

Column: v1.xml-Table_3-Gene
Genes (6): HTR2A TPH2 DBH COMT SLC6A3 DRD2
